Paper: PMC9097768
Source: Rummagene, which extracts columns of genes from supplementary tables. Genes are given as human symbols even where the study used another organism, and not in the table's order.

Column: Supplementary_Data3.xlsx-siTRAP1_0_5_O2_vs_siNEG_0_5_O2-Unnamed_4
Caption: were purchased from MilliporeSigma or Invitrogen (Thermo Fisher Scientific, Inc.) and are listed in **Table SI**
Genes (878): EXOSC4, ANKFY1, EPS8L1, PLEKHO2, RGMB, KLHL18, STRN, ZNF250, HINT3, ANKMY1, PTPN2, CEP170B, BIVM, TNK2, ZNHIT2, MIPOL1, DNAJC14, MAD1L1, CYB561D2, GDE1, PRICKLE3, ATRIP, QRICH1, TPST1, NRG1, ASB6, SDCCAG8, KLF11, DYNLT2B, TRAM2, TFIP11, IL4R, TMEM33, CA5B, TERF1, PRRG1, GALT, BZW1, RSPH3, PRRG4, BTBD7, ARHGAP17, SEC14L2, ING1, STARD7, DNASE1L1, TTF2, CNOT8, PLEKHH1, RECQL, LRRC75B, DIP2A, ZNF211, MGLL, DDX31, ISG15, RAB28, IFNLR1, H2BC11, DNAAF10, DUS2, SLC4A7, SETD5, GET4, PTGS2, TDG, ABCB1, TMEM177, SH3BP5L, NR1D2, ALOXE3, SPRING1, FOS, CKS1B, MAEA, MMP7, MED17, CSNK1A1L, WDR81, IRF4, CDK20, TRAPPC13, TIAM2, AHNAK, RAB18, TRIM13, STK17B, YJU2, ZC3H4, PDGFD, RAB3GAP2, ZNF200, RPP25, KMT2E, OR51B5, DSTYK, LCMT2, CCNT2, SUSD6, PER1, CYB561D1, ATG2A, THAP1, NMB, MORN2, CYP2R1, NAV3, INTS5, ZNF35, CCNT1, EIF4E3, STAMBP, C1QTNF6, SLC8B1, CDK2AP2, AGPAT4, ARMC7, C2orf42, GJB4, CR2, LDLRAP1, DNAJB14, TSPAN7, CDC42EP2, PPHLN1, CRYBG2, RNF41, SIX4, SOX18, RCOR2, CNTROB, ZFP37, ABCG4, DUT, ISL2, COQ8A, SACK1B, ACTRT1, SLF2, PNRC2, TLCD1, FEM1A, MTMR6, AP4E1, F3, KLC3, CDX2, RCL1, PIGW, SLC35F3, SHROOM3, CTSK, VPS18, ZSWIM3, ZNF436, LBH, DOLK, ANKRD49, FYCO1, LEO1, SMYD4, CPT2, SOCS5, COMMD5, FAM222A, ATOSB, PRR5, SAP30BP, RUSC2, RUMY2, ARHGEF39, DDIT3, IRF1, SIK3, MARS2, CPA4, SNRNP35, GOLT1A, NR4A1, TP53I11, H1-10, CHERP, BDKRB2, GEMIN4, JAG2, TMEM40, INSIG1, ZNF274, KLF10, TOLLIP, ZNF213, CEP43, ZNF57, ZNF721, ELK4, PNPLA8, C7orf25, NME2, MGAT2, ABCF3, ZBTB9, GRIN1, LYPD6B, DUSP11, HES1, TOM1L2, SPACA6, HPSE, CCDC74B, CEMIP2, SEMA3B, SLC25A19, SMIM11, ID2, ZNF3, ZBTB24, ARPP19, ECE2, ROM1, E2F3, AKAP17A, SMAD3, HYAL1, POT1, CDCP1, KANK3, FRK, MYOM3, HSPA1B, PPP1R13B, KNOP1, ZNF239, SLC10A4, PRKX, ATF3, ANKRA2, NCOA5, GGT1, AHNAK2, SLC35C1, ACTL6B, DCPH1, GADD45B, FIGNL1, CLSTN1, RASA2, HSPA13, FBXO30, H2BC5, SLC2A3, C2CD2, DDB1, NTSR1, IWS1, MNS1, BRWD1, SLC52A3, CARD10, PTRH1, SLC22A5, UBQLN1, NHS, TTC33, VMA21, BRAF, FOXD2, ARFGAP1, CNOT6L, H3C6, BIK, SLC37A1, SERPINI1, ARHGAP11A, RHOQ, ZFC3H1, OSBPL5, UBL4A, MAP3K5, PPRC1, HDHD3, TARDBP, JARID2, HTT, MED7, WDR74, GRAMD4, RBM5, CAMSAP2, TLCD4, COL17A1, CENPI, TRIM47, BRD10, UTP3, OGG1, ZXDB, FOXA3, CSNK1A1, LFNG, ASB13, MLPH, PSEN2, ABL2, RSF1, RNF111, POLR3H, CSTF1, NEK2, NUP42, LRRC23, EFNB1, TGFBR3, SERPINF2, GAS2L1, CCNE1, EIF1AX, UBTF, ABI2, OTUD4, SLC19A2, TMEM203, ZNF319, ARL5B, NLRX1, CCDC61, RNF149, RRP1, BLOC1S2, RAPGEF1, FAM24B, FUBP1, MARCHF2, ZBTB3, OXSR1, MPHOSPH9, IMP3, AIDA, HYAL3, ZNF7, TRIML2, HYAL2, PKNOX1, RREB1, CHST2, NOP2, MAMDC2, ARHGEF2, FAM25A, ALKBH4, FAN1, CDKN1C, SORD, OSBP2, MGA, FAHD1, PEX11A, UBC, MIA3, ITPKC, SH2D5, PYM1, CALM1, TOMM40L, TP53I3, SPRTN, ADAM12, GPS1, TAF6, C6orf47, MKS1, ARRDC4, THAP6, RTKN, TRAP1, AHCTF1, LPP, SHD, NRP1, ARHGAP1, MRTFA, PAK1IP1, MRFAP1L1, ZBED4, FBXL18, VPS54, H2AC21, H2BC12, NIN, GEM, TIMM10, STK38, XRN1, MYADM, IQCC, TACO1, TRIM41, SDC4, RO60, PPM1B, PLXNA1, ZNF83, SEMA6A, ZC3H10, UST, IQCK, ZFYVE26, DTNBP1, FA2H, CLIC3, MAFF, DNAAF9, SLC16A9, ATP10A, CELSR3, MOCS2, FKBP11, KREMEN1, GOSR1, DUSP1, ALDH1A3, PGM2L1, PGGT1B, H3C7, TP53RK, TICAM1, LTV1, HES2, SS18L1, ENTREP3, NOL8, PIGA, CHCHD4, CSPG4, TRIM9, GSTZ1, KBTBD6, CHAC1, MRPL15, WDR76, CXCL8, ZBED2, NT5E, FAM20C, CEACAM1, KCNN4, TDRD7, DIAPH3, TMEM59L, DENND3, PC, NSUN2, MAP3K9, KLHL20, NOSTRIN, HOXA5, RSRP1, PDIK1L, ZNFX1, UTP15, PRKAR2A, ZNF302, TIGD5, PAK6, SLC25A40, CGN, ZSWIM4, VAV1, VGF, ATMIN, CRACD, H2AC20, UBE2Q1, FSTL3, DGKA, LRRC45, BCDIN3D, TSPAN14, ARHGAP21, LARP4, RNF38, NFATC1, TCN1, POGK, TSEN15, TMEM151A, PTRH2, SCO2, B3GNT4, NEURL4, CSNK1G3, LUZP1, PCNT, PORCN, ANAPC7, HAUS8, PRR21, SPG21, NFIL3, MBNL2, EEIG1, TRMU, LAMA3, FLAD1, HELZ2, THAP10, TMSB15A, DNMT3B, SASS6, IGIP, GLIS3, EID2, SRSF5, ANKRD22, SYNJ2, NR2C2, NR4A2, ZNF557, RDH13, ADGRF1, TRIM24, NR1H2, BBOF1, SFN, RIOX2, PLEKHF1, TRADD, DCAF11, TRIM43, PDGFB, HIC2, SAV1, RHOB, BRMS1L, TMEM64, UBE2L6, RBM4B, RAB27B, CBX4, GET3, ETNK1, BAIAP2, ATOSA, COL4A5, MAT2A, FCHO2, SOX13, ADO, SLC30A1, ZNF189, SUOX, HOXA13, FBXO31, LRRCC1, TUBB6, CCND1, NUFIP2, ARHGAP12, GDAP1, TIMM22, CLK1, PURB, TUT7, SLC19A1, EMILIN2, KIFC1, CYSRT1, DDIT4L, CRYBG1, MELTF, ASAP2, SLC6A8, ITPRIPL2, DNAAF2, RASSF1, HPS6, STOX1, PAN2, JMY, AKAP12, UBASH3B, ACTR3B, SLC35H1, CAVIN3, TP53INP1, NCOR1, TSC22D3, PPP1R10, C1orf116, ENTPD2, ARHGAP22, RRAGB, TADA1, SLC25A3, ITCH, CCDC34, MTCL2, BNIP1, CTR9, THRA, MAN2A1, SEPTIN3, DEAF1, ARRDC2, TWNK, JAK2, COA7, MMP23B, SON, SNAPC4, PHRF1, GOLGA3, FAR1, EPOP, SUMO4, ZSCAN32, ZNF816, KCMF1, TIMM23, TMEM50B, ATP1A3, GALNT5, NACC2, FOSB, SEPTIN10, TRAPPC2B, SPRR1B, PRF1, RRP15, CPTP, TMEM86B, BCAR1, PPP1R16A, ZNF385B, NOTCH2, DICER1, PPFIBP1, SLC38A10, AGGF1, THAP4, NRIP1, CCDC71, HAS3, ZNF518B, SH3PXD2A, FNIP2, EPOR, DCBLD1, PHF6, ATE1, EEF1AKMT3, GNAQ, TM4SF1, PGAP4, QTRT2, MBOAT1, WNT7A, KCTD20, ZCCHC3, ZHX3, DRD3, HYLS1, CCDC66, TMEM223, MT1X, PLEC, NAMPT, ANKRD12, TMEM98, PPM1J, SERPINB5, PCF11, BAG4, RAB3A, CYP2S1, NAAA, CCDC102A, AGBL5, DDX28, ZNF680, MTM1, H2AJ, OSER1, H1-2, TCF12, RPL32, MAPK1IP1L, DNAJB5, RAPH1, HERPUD1, GIPC1, CSTF3, C12orf60, VEZF1, TRMT61B, CD34, AIMP2, SEC23IP, PPP1R15A, ANKRD16, TSKU, MCAT, CUL4B, IDO2, SLC71A1, ZBTB6, INPP5E, ATF6B, SLC6A17, ARRDC3, COMMD8, ARID2, PER2, PBRM1, POU2F3, KLRC3, SIAH2, USP1, PRDM1, TINAGL1, LIN7C, LAMB3, RAP1GDS1, TNFRSF25, RPUSD2, EMP1, DNAJC12, SV2B, MCM10, PLPP2, PHLDA1, ZNF629, CEBPA, FJX1, ARHGAP29, PRMT6, USP21, ZDHHC20, UGT8, FSAF1, TMEM171, C1orf35, MTUS1, MSMO1, P2RY2, BBS10, AK4, MIMS1, ZBTB21, CSRNP1, SELENOP, RAB22A, RTL10, ICOSLG, DUSP10, TRAPPC12, SMARCAD1, SRSF2, GOLGB1, DLK2, LRP3, SMAP1, SERPINB8, VCPIP1, ITGB4, HMGXB4, ZBTB43, RSPO2, ITPRIP, ATP7B, MYD88, DUSP16, DNAJB4, MPHOSPH10, TMEM38B, TESMIN, TAOK2, IL15, SACK1H, PTPN9, WDR53, KLF2, TMEM126A, XPOT, ZXDC, PRKDC, TRPM2, ARL3, CLDN23, DCLRE1A, FRMD8, CXADR, PAFAH1B1, TMEM131L, WDR37, RAD1, ARSD, ZFYVE21, TMEM250, ANKRD50, A4GALT, PWP2, CCNE2, RNPEPL1, ITGAE, ZNF584, POLR1C, SLC48A1, ARMCX6, NCDN, H3C10, DEPDC7, PUS1, RRS1, MAP3K4, TMEM185B, MOB3C, ATF4, SURF6, SYTL2, OSBPL2, KBTBD7, CSK, RBM12, CAV2, TMEM8B, FAM135A, RESF1, YWHAE, ZGPAT, TMSB15B, SERPINE1, ZBTB35, TBC1D8, NR4A3, METTL1, TMEM181, LARGE2, RBPJ, POC1B, KIFBP, WFDC3, KLK10, ADAM19, BRCA1, TSPYL2, PALB2, MBD6, EEF2KMT, ABHD17A, TBCC, PAXBP1, DNAJB9, TXLNG, GPRC5C, SNX5, EOLA1, CCNQ, ZNF212, RPS3A, CKS2, PRPF18, TTLL4, TBP, ZBTB45, TRIM32, SCAMP1, TRMT10C, H2AC6, DNAJB1, ITPA, TICRR, ID1, RIPK1, GTF3C2, IPO13, KIAA0040, FOSL1, WDR5

Column: Supplementary_Data3.xlsx-siTRAP1_20_O2_vs_siNEG_20_O2-Unnamed_4
Caption: were purchased from MilliporeSigma or Invitrogen (Thermo Fisher Scientific, Inc.) and are listed in **Table SI**
Genes (170): TCN1, PRKCSH, ACTG1, LRRC23, TMTC3, TRAP1, TP53I3, H2AC25, ZCCHC12, SIPA1L3, PKM, SELENOT, PODXL2, APLP1, POMZP3, CTBP2, TSPYL2, KLF11, SAMD1, PLPP2, SLC25A26, UBN2, CRYM, KRT23, TEDC2, TOP3B, DHODH, TMEM64, BCAR3, DDAH2, FZD1, TAF6, ESAM, WFDC3, SUPT6H, HAS3, DDIT3, KLF6, TOR1AIP2, SSBP3, SYT13, COL6A2, NUDT1, ZBTB20, MAPK6, JUN, SNCG, VCAN, ATF6B, ANKRD10, TMEM98, EGR1, COL12A1, UBE2K, NOMO3, GPAT4, ABCB10, CBX8, SPOPL, IFT27, JUNB, NCEH1, ID3, ARRDC4, CPA4, LUC7L, USP9X, GAA, PPDPF, BMP1, NR5A2, N4BP2L2, KLC2, CDC25B, CCNE2, SMAD3, ID2, MEST, PMAIP1, ANKHD1-EIF4EBP3, CASZ1, SCML1, TRIM58, PLTP, GSTM1, HMGA1, CD68, PAOX, GATAD2B, AIF1, TMOD2, H2BC5, F3, CLDN3, AGPAT4, RCE1, SUPT20H, STAMBP, HIPK2, ATG4B, HNRNPA1, MISP, SLC2A3, FOS, RGL2, EGFR, GALNT5, NACC1, GPATCH8, C2orf68, NR1H3, COL17A1, CD151, CSTF3, FOXD4L1, TMEM158, ASAP2, CCDC74A, SORD, SH3BGRL3, ANO1, MAMDC2, S100A10, ZSCAN31, SEMA3C, ADD1, LAMA3, ARHGAP22, PPP1R27, ATN1, GJB4, ROCK1, NETO2, TIAM1, RFXANK, KRT7, MDGA1, EIF4H, KLRC3, ISG20, RDM1, AGPAT1, FHL2, IER5L, GAS6, CEACAM1, PLCG1, CARMIL2, SMG5, CIZ1, MEN1, EFNB2, FOXD1, FAM25A, MARK2, PIF1, HPCAL1, SAMD5, C11orf24, GSTZ1, RTN2, TRNP1, ITGB5, NT5E, TRIM61, PRR21, DUSP4, AK4, USH1G, KRT80
